Source: Rummagene, which extracts columns of genes from supplementary tables. Genes are given as human symbols even where the study used another organism, and not in the table's order.

Genes (69): ABCB1, AKAP6, ALMS1, ARSA, ASAP1, BBX, BRINP2, C8orf90, CACNA1I, CADPS, CHRNA5, CTNND1, CXXC5, DCC, DLX1, DLX2, DPP4, DPYD, FGF12, GABBR2, GBA3, GLB1L2, GPM6A, GRM3, HCN1, IGSF11, ITIH1, KANSL1, KCNG2, KCNN2, KIF14, KLF6, KMT2E, LSAMP, MAP7D1, MAPT, MRPS30, NEDD4L, NRGN, PAK6, PALS2, PCDH9, PCGF3, PLCL1, PLXNA4, PPP1R13B, R3HDM2, RERE, RFLNA, RNF38, RSU1, RUNX1, SERPINA1, SERPINA2, SGCD, SLC4A10, SNAP91, SNORC, SNX19, STAG1, TAOK2, TMCC3, TMX1, TRIM9, TXNRD1, XRN2, ZEB2, ZNF281, ZNF664
Column: medi-104-e42119-s001.xlsx-Detailed_Information_on_Genes-Detailed_Information_on_Genes_Mapped_by_SNPs_Associated_with_SCZ_and_ASD

Paper: PMC11999464
